Paper: PMC13502013
Source: Rummagene, which extracts columns of genes from supplementary tables. Genes are given as human symbols even where the study used another organism, and not in the table's order.

Column: v1.xml-Table_2-Gene
Genes (5): ATG5 HPRT1 OSBPL8 SPART VPS4A
